Paper: PMC5841456
Gene lists read by software from the paper's tables and supplementary files (Rummagene). Names were converted to human gene symbols, whatever the organism studied; row order is not kept.

Column: v1.xml-Table_1-Gene
Genes (5): JUN, MYC, SP1, STAT1, STAT3
